Source: Rummagene, which extracts columns of genes from supplementary tables. Genes are given as human symbols even where the study used another organism, and not in the table's order.

Genes (8): C12orf57, C2, C3, C4A, C5, C6, C7, C9
Column: 41598_2017_4473_MOESM6_ESM.xls-Ideogram_data-Unnamed_2
Caption: arrowheads. The chromosomal positions used to generate the image are shown in Supplementary Table **S5**  Supplementary Table S5

Paper: PMC5511167
